Paper: PMC11439325
Source: Rummagene, which extracts columns of genes from supplementary tables. Genes are given as human symbols even where the study used another organism, and not in the table's order.

Column: 12993_2024_252_MOESM4_ESM.xlsx-FIG5e-SYMBOL
Genes (129): ACTR6 ADAM32 ADAP2 AKIRIN2 ALG5 ANK1 APBB1IP AQR ARHGAP22 ARHGAP28 ATP6V0D1 ATP6V1G2 BNC1 BRCA2 CARTPT CCDC63 CDC42SE1 CDH20 CDH6 CDHR4 CDK8 CFAP221 CHEK2 CIART CLCN2 CLIC1 COL13A1 COL5A3 CPLX3 CREB3L1 DEPDC1B DOC2B DOCK2 DOLPP1 DTX3L EBF1 EGFLAM EIF2A EMC9 ENY2 ERBB3 ERICH6 ESR2 ESRP2 ETFDH ETV6 FAP FDXACB1 GABRR1 GALNT10 GLT8D2 GMEB1 GNAT2 GUCA1A HSD11B2 HYAL2 IGFBP4 IGSF21 IKZF3 IRF9 ITGAL JAG1 KATNAL1 LBH LIN54 LRP5 LRR1 LSMEM2 MAN1C1 MAN2B1 MGMT MICB MIS18BP1 MLX MMACHC MMP14 MORN3 MPI MPV17L MST1R MTF1 NDUFB9 NLRC4 NPAS2 NPHS1 NR1D2 NRDE2 OLFM2 OLR1 PCDHB5 PDE6C PEX13 PHF2 PIK3R1 PLCG2 POLE2 PREX1 PSME1 PSTK PTPRO PVR RAC1 RAPSN RBMS1 RHOA RPS18 SALL3 SAMD4A SDF2L1 SETD6 SH3BP2 SLC12A4 SLC39A9 SYNDIG1L TCHP TENM3 TGM2 TMEM200C TMIGD1 TNFRSF11B TRAF5 TSPAN10 TSPAN31 UACA UTRN VPS37A VTCN1 WTAP ZFHX3

Column: 12993_2024_252_MOESM4_ESM.xlsx-FIG5f-ENSEMBL_GENE_ID
Genes (25): ALG5 ATP6V0D1 BRCA2 CDH20 CDH6 CREB3L1 DOLPP1 ERBB3 IRF9 ITGAL JAG1 LRP5 MAN1C1 MICB MMP14 NPHS1 PIK3R1 PLCG2 PTPRO RAC1 RHOA SH3BP2 TNFRSF11B TRAF5 UTRN

Column: 12993_2024_252_MOESM4_ESM.xlsx-FIG5f-ID; 12993_2024_252_MOESM4_ESM.xlsx-FIG5f-Term
Genes (26): ALG5 ATP6V0D1 ATP6V1G2 BRCA2 CDH20 CDH6 CREB3L1 DOLPP1 ERBB3 IRF9 ITGAL JAG1 LRP5 MAN1C1 MICB MMP14 NPHS1 PIK3R1 PLCG2 PTPRO RAC1 RHOA SH3BP2 TNFRSF11B TRAF5 UTRN

Column: 12993_2024_252_MOESM4_ESM.xlsx-FIG5f-Input_Gene_ID
Genes (23): ATP6V0D1 ATP6V1G2 BRCA2 CDH20 CDH6 CREB3L1 ERBB3 IRF9 ITGAL JAG1 LRP5 MICB MMP14 NPHS1 PIK3R1 PLCG2 PTPRO RAC1 RHOA SH3BP2 TNFRSF11B TRAF5 UTRN
